Source: Rummagene, which extracts columns of genes from supplementary tables. Genes are given as human symbols even where the study used another organism, and not in the table's order.

Genes (5): BRD2 CMAS CS HP PODXL
Column: 2049-2618-1-11.nxml--Dataset
Caption: across the 10 data splits and 10 cross-validation training sets is provided in Table **8**  Number of features/operational taxonomic units (OTUs) selected on average across ten data splits and ten cross-validation training setsSVM-RFECBHCSCSSFSFSHBPPDXPBS

Paper: PMC3960509
